Paper: PMC8909512
Source: Rummagene, which extracts columns of genes from supplementary tables. Genes are given as human symbols even where the study used another organism, and not in the table's order.

Column: jaa-15-315.nxml--Unnamed_0
Caption: and moderate-to-severe allergic asthmatics, ROC analyses were performed, and main results are summarized in **Table 3**  The AUC, Cut-off, Sensitivity and Specificity Values for Mild and Moderate-to-Severe Allergic Asthma PatientsYKL-40Eotaxin-1MCP-1IL-23IL-31Eotaxin-2MCP-2MCP-3
Genes (5): CCL2, CCL7, CCL8, CHI3L1, IL31
